Paper: PMC11389981
Source: Rummagene, which extracts columns of genes from supplementary tables. Genes are given as human symbols even where the study used another organism, and not in the table's order.

Column: v1.xml-Table_1-Name
Genes (6): CCND1 COL3A1 CTNNB1 GAPDH PGR TGFB1
